Source: Rummagene, which extracts columns of genes from supplementary tables. Genes are given as human symbols even where the study used another organism, and not in the table's order.

Genes (61): ADAM10, ADAM17, ADM, AFDN, APOE, APP, ARF1, B2M, BMP4, BMP7, CALM1, CALM2, CALM3, CALR, CDH1, COL18A1, COL1A1, COL2A1, COL4A6, COL6A1, CRIPTO, CXCL12, DLK1, EFNA5, EFNB1, EFNB3, FBLN1, FGF13, FGF2, FGF8, GAS6, GDF11, GNAI2, GPC3, HLA-A, HLA-B, HLA-C, HRAS, HSP90AA1, HSP90B1, HSPG2, LAMA5, LAMB1, LAMC1, LRPAP1, MDK, NAMPT, NRG1, PLAU, PRSS23, PSAP, PSEN1, PTN, RTN4, SERPING1, SFRP1, SPP1, TFPI, TIMP1, UBA52, VCAN
Column: mmc7.xlsx-Control_crossTalks-Ligand
Caption: cell populations. Crosstalk among cell types in control and nicotine-exposed EBs are listed in **Table S7**  Table S7. Crosstalk among Cell Types in Control and Nicotine-Exposed EBs, Related to Figure 4

Genes (43): ACVR2B, APLP2, AXL, BCAM, BMPR1A, CANX, CD47, CD63, CD81, CDH2, DDR1, EPHB2, ERBB2, ERBB3, F11R, FGFR1, FGFR2, FGFR3, FZD2, GPC4, HMMR, IGF1R, INSR, ITGA6, ITGAE, ITGB1, LINGO1, LRP1, NCSTN, NECTIN2, NOTCH3, PTPRA, PTPRF, PTPRS, PTPRZ1, RAMP2, SDC2, SDC4, SORL1, TFRC, TMEM222, TYRO3, UNC5B
Column: mmc7.xlsx-Control_crossTalks-receptor

Genes (77): ADAM10, ADAM17, ADM, AFDN, APOE, APP, ARF1, B2M, BMP4, BMP7, CALM1, CALM2, CALM3, CALR, CCN1, CDH1, COL18A1, COL1A1, COL2A1, COL4A1, COL4A5, COL4A6, COL6A1, COL6A2, CRIPTO, CXCL12, DLK1, EFNA1, EFNA3, EFNA4, EFNA5, EFNB1, EFNB3, FBLN1, FGF13, FGF2, FGF8, GAD1, GAS6, GDF11, GNAI2, GPC3, GSTP1, HLA-A, HLA-B, HLA-C, HMGB1, HRAS, HSP90AA1, HSP90B1, HSPG2, IGFBP4, ITGB3BP, LAMA5, LAMB1, LAMC1, LRPAP1, LTBP1, MDK, NAMPT, NRG1, PLAU, PRSS23, PSAP, PSEN1, PTDSS1, PTN, RTN4, SERPING1, SFRP1, SPP1, TCN2, TFPI, TGFB1, TIMP1, UBA52, VCAN
Column: mmc7.xlsx-Nicotine_crossTalks-Ligand

Genes (59): ACVR2B, APLP2, AXL, BCAM, BMPR1A, CANX, CD47, CD63, CD74, CD81, CDH2, DDR1, EPHA1, EPHA4, EPHB2, EPHB4, ERBB2, ERBB3, F11R, FGFR1, FGFR2, FGFR3, FZD2, GPC1, GPC4, GRM4, HMMR, IGF1R, INSR, ITGA6, ITGAE, ITGB1, ITGB5, JMJD6, LINGO1, LRP1, LRP2, LRP6, NCSTN, NECTIN1, NECTIN2, NOTCH2, NOTCH3, PTPRA, PTPRF, PTPRS, PTPRZ1, RAMP2, SDC1, SDC2, SDC4, SORL1, SORT1, TFRC, TGFBR1, TMEM222, TRAF2, TYRO3, UNC5B
Column: mmc7.xlsx-Nicotine_crossTalks-receptor

Genes (241): ABHD17A, ACTB, AHCY, AIFM1, AKR1B1, ALDH16A1, ALDOA, AMT, ANKRD12, ANXA2, AP2S1, APOE, ARFGAP1, ARGLU1, ARHGEF1, ARL6IP1, ARLN, ATP5MC1, ATP5PB, ATP5PO, BAX, BBX, BNIP3, CACYBP, CALM1, CALM3, CCN1, CCNA2, CCNG1, CDCA7, CDH2, CDKN1C, CEBPB, CENPU, CEP57, CFAP20, CHEK1, CITED2, CKB, CLDN4, CLDN7, CMSS1, CNDP2, CNMD, CNOT4, COL2A1, COPS3, COPS8, COX6A1, CTNNA1, CTPS1, CXCL16, CYP1B1, DAD1, DAPL1, DDIT3, DDIT4, DDX56, DLK1, DMWD, DNAJA1, DNAJC10, DSC2, DUSP4, DUT, EIF4A3, EIF5A, EIF5B, ENO1, EWSR1, FAM162A, FAU, FBLN1, FBN2, FH, FKBP1A, FLOT1, FNBP4, GAPDH, GPC3, GPR143, GPX8, GSTP1, H1-0, H2AX, H2AZ1, H3-3B, HADH, HLA-B, HMGB1, HMGB2, HNRNPA2B1, HNRNPH1, HNRNPK, HNRNPM, HSP90AA1, HSP90AB1, HSPA8, HSPD1, HTT, HYAL2, ID3, IFITM1, ISYNA1, ITM2B, KPNA2, KRTCAP2, L1TD1, LAGE3, LAMP5, LDHA, LITAF, LLPH, LRRFIP1, LYPLA2, MAP3K13, MESD, MICOS10, MIF, MRPL41, MRPS17, MRPS25, MT-ATP6, MT-CO2, MT-CYB, MT-ND1, MT-ND3, MT-ND4, MT1E, MT1G, MT1H, MT1X, MT2A, MTOR, MUC15, MYBL2, MYL12B, MYL6, NDUFA11, NDUFAB1, NDUFB11, NDUFB8, NDUFC2, NELFE, NF1, NHP2, NOP56, NPM3, NUDC, ODC1, PABPC1, PAPOLA, PCLAF, PCNA, PDIA6, PEPD, PFN1, PHGDH, POLD2, POLR2K, POP5, PPIB, PPIL1, PRPF8, PSMA1, PSMA2, PSMB2, PSMD14, PYCR1, RAB10, RAB21, RAB5C, RARS1, RBM39, RCN2, REEP5, RMI2, RNASEH2C, RPL36A, RPL36AL, RPS10, RPS21, RPS27L, S100A13, SAT1, SEC13, SELENOT, SERPINH1, SESN3, SFRP1, SLC25A4, SLC25A5, SLC2A1, SLC2A3, SLC5A6, SLC7A5, SLTM, SMYD3, SNAPC1, SNRNP70, SNRPB, SNRPF, SNRPN, SNU13, SPCS1, SRP19, SRP72, SRRM2, SRSF4, SSB, SSBP1, SSR4, STARD7, STIP1, TCF3, THOC6, THOP1, TMEM165, TMEM40, TMPO, TMSB4X, TRAPPC2L, TRH, TRIM28, TSN, TTYH3, TUBA1A, TUBA1B, TUBB2A, TUBB4B, UBA1, UBC, UCKL1, UPF3A, UTP11, VIM, VKORC1, WDR77, YIF1A, YPEL3, YWHAQ
Column: mmc5.xlsx-Table_S7-gene
Caption: list of differentially expressed genes upon nicotine exposure for each cluster is shown in **Table S5**  Table S5. Statistics for Differentially Expressed Genes between Nicotine-Exposed and Control EBs in Each Cluster, Related to Figure 2

Genes (1514): AARS1, ABHD11, ABRACL, ACADVL, ACAT2, ACOT13, ACSM3, ACTB, ACTG1, ACTN4, ADAM17, ADAM28, ADH5, ADM, ADNP, ADRM1, AEN, AFMID, AGO2, AGPAT2, AGRN, AHNAK, AIMP1, AKAP9, AKIRIN1, AKIRIN2, AKR1B1, ALDH1A3, ALDH2, ALDOA, ALPL, AMD1, AMOT, ANKRD12, ANKRD40, ANP32E, ANXA1, ANXA11, ANXA2, ANXA3, ANXA5, ANXA7, AP1M2, AP1S1, AP2M1, APELA, APEX1, APLP2, APOBEC3C, APOC1, APOE, APP, APRT, ARF4, ARF6, ARGLU1, ARHGAP29, ARHGDIB, ARHGEF10, ARID3A, ARL1, ARL4A, ARL4C, ARL6IP1, ARL6IP5, ARL8A, ARLN, ARMCX3, ARPC1B, ARPC2, ARPC3, ARPC5, ARRDC1, ARSD, ASAH1, ASF1B, ASH2L, ASNS, ASPM, ATF3, ATF4, ATF5, ATG3, ATOX1, ATP1A1, ATP1B1, ATP2B1, ATP5F1A, ATP5F1B, ATP5F1C, ATP5F1D, ATP5F1E, ATP5IF1, ATP5MC1, ATP5MC2, ATP5MC3, ATP5ME, ATP5MF, ATP5MK, ATP5PB, ATP5PD, ATP6AP1, ATP6AP2, ATP6V0B, ATP6V0E1, ATP6V0E2, ATP6V1B1, ATP6V1E1, ATP6V1G1, AUP1, AURKA, AURKAIP1, AURKB, AXL, B2M, B3GNT7, B4GALT1, B4GALT4, BARX2, BASP1, BAX, BAZ1A, BBC3, BBS9, BCAM, BCAP31, BCAT1, BEX2, BICD1, BIK, BIRC5, BLOC1S2, BLVRB, BMF, BMP4, BNIP3, BOLA3, BRI3, BSG, BTF3L4, BTG1, BTG3, BUB3, BZW1, BZW2, C12orf75, C19orf33, C1QBP, C1orf56, C6orf62, CA3, CACYBP, CADM1, CALD1, CALM1, CALM2, CALM3, CALR, CAMTA2, CANX, CAP1, CAPG, CAPN1, CAPN2, CAPN6, CAPNS1, CAPZA1, CAPZA2, CAPZB, CARHSP1, CARMIL1, CARS1, CASP4, CAST, CAVIN3, CBR1, CBX6, CCDC167, CCDC50, CCKBR, CCL2, CCN1, CCN2, CCNA2, CCNB1, CCNB2, CCNC, CCND1, CCND2, CCNG1, CCNI, CCT2, CCT3, CCT4, CCT5, CCT6A, CCT7, CCT8, CD151, CD164, CD24, CD47, CD59, CD63, CD70, CD9, CD99, CDC123, CDC20, CDC25B, CDC42, CDC42SE1, CDC50A, CDCA3, CDCA8, CDH1, CDK1, CDK4, CDKN1A, CDKN3, CDS1, CEBPB, CEBPD, CEBPG, CEBPZ, CECR2, CENPA, CENPE, CENPF, CENPH, CENPN, CENPU, CENPV, CENPW, CERS4, CFAP298, CFAP95, CFL1, CHAC1, CHCHD10, CHMP2B, CHMP4B, CHP1, CHPF, CIMAP3, CIRBP, CITED2, CKAP2, CKAP2L, CKAP4, CKAP5, CKB, CKS1B, CKS2, CLDN10, CLDN3, CLDN4, CLDN6, CLDN7, CLDN9, CLIC1, CLIC4, CLN8, CLSPN, CLTB, CLU, CMTM6, CMTM8, CNIH4, CNMD, CNN1, CNN3, CNOT9, CNTFR, CNTNAP2, COL12A1, COL18A1, COL1A1, COL1A2, COL2A1, COL5A2, COL6A1, COL9A2, COMMD6, COMT, COPB1, COPS3, CORO1B, COTL1, COX20, COX5A, COX5B, COX6A1, COX7A2, COX7B, COXFA4, CPE, CPSF4, CPVL, CRABP1, CRABP2, CRB2, CREB3L2, CREG1, CRIPTO, CSF3R, CSRP1, CSRP2, CST3, CST6, CSTB, CTH, CTHRC1, CTNNA1, CTNNB1, CTNND1, CTPS1, CTSB, CTSC, CTSD, CTSH, CTSL, CTSV, CTTN, CXADR, CXCL14, CXXC5, CYB5A, CYBA, CYCS, CYP1A1, CYP1B1, CYP26A1, CYP2S1, DAPK3, DAPL1, DAZAP1, DBI, DCAF13, DCPH1, DCT, DCTN3, DCUN1D5, DDAH2, DDB2, DDIT3, DDIT4, DDRGK1, DDT, DDX21, DDX39A, DDX6, DECR1, DEK, DEPDC1, DEPDC1B, DEPP1, DHCR24, DHFR, DHRS7, DIAPH2, DLGAP5, DLK1, DLX5, DMKN, DNAJA1, DNAJB1, DNAJB6, DNAJC1, DNAJC15, DNAJC2, DNAJC8, DNMT3B, DPPA4, DPYSL3, DR1, DSC2, DSG2, DSP, DST, DSTN, DTYMK, DUSP1, DYNLL1, DYNLT1, ECH1, ECI1, EDEM2, EDN1, EEF1D, EEF1E1, EEF2, EFEMP1, EFNA1, EFNA5, EGR1, EIF1, EIF1AX, EIF1B, EIF2S1, EIF2S2, EIF2S3, EIF3D, EIF3E, EIF3F, EIF3H, EIF3I, EIF3K, EIF3L, EIF4A1, EIF4A2, EIF4A3, EIF4E, EIF4EBP1, EIF5, EIF5A, EIF6, ELF3, ELOVL1, EMC7, EMP2, EMP3, ENC1, ENO1, ENO2, ENO3, EPB41L3, EPCAM, EPS8L2, EPSTI1, ERBB3, ERGIC3, ERH, ERP27, ERP29, ERP44, ERRFI1, ESD, ESRP1, ETFA, ETHE1, EXOC7, EXOSC8, EZR, F11R, FABP3, FABP5, FABP7, FADS3, FAM110A, FAM114A1, FAM162A, FAM174C, FAM50A, FAM89A, FANCD2, FAXC, FBLN1, FBN2, FBXO2, FDFT1, FDPS, FDX1, FDXR, FERMT2, FEZ1, FEZ2, FEZF1, FGF2, FGF8, FGFBP3, FGFR1, FHL2, FILIP1L, FJX1, FKBP1A, FKBP3, FKBP4, FLNA, FLNB, FLNC, FLVCR1, FMR1, FN1, FOS, FOSL1, FOXH1, FOXN3, FRAT2, FREM2, FRZB, FSTL1, FTH1, FTL, FXYD3, FXYD5, FXYD6, FZD2, FZD3, FZD5, FZD7, GABARAPL1, GABRB3, GABRP, GADD45A, GADD45G, GADD45GIP1, GAL, GAN, GAPDH, GAS1, GAS6, GATA3, GBP2, GCSH, GDF15, GDI2, GGH, GHITM, GIGYF1, GINS2, GJA1, GLB1, GLO1, GLRX3, GLUL, GNAS, GNL3, GNPNAT1, GOLIM4, GOLM1, GPAA1, GPC3, GPC4, GPR143, GPR160, GPRC5A, GPX7, GRB7, GRHL1, GRN, GSN, GSTK1, GSTO1, GSTP1, GTSE1, GUK1, GULP1, GYG1, GYPC, H1-0, H1-10, H2AC6, H2AJ, H2AX, H2AZ1, H2AZ2, H3-3B, H4C3, HADHB, HAPLN1, HAX1, HCFC1R1, HDAC1, HDHD3, HDLBP, HEBP1, HEBP2, HELLS, HERPUD1, HES1, HES2, HES4, HESX1, HEXB, HEY2, HGSNAT, HJURP, HLA-A, HLA-B, HLA-C, HLA-E, HMGB1, HMGB2, HMGB3, HMGCS1, HMGN2, HMGN3, HMMR, HMOX1, HMOX2, HNRNPA2B1, HNRNPA3, HNRNPC, HNRNPDL, HNRNPF, HNRNPH1, HNRNPK, HNRNPM, HNRNPR, HOMER2, HOOK2, HP1BP3, HPGD, HPRT1, HRK, HSD17B4, HSP90AA1, HSP90AB1, HSP90B1, HSPA1A, HSPA4, HSPA5, HSPA8, HSPA9, HSPB1, HSPD1, HSPE1, HSPG2, IAH1, IARS1, ID1, ID3, IDH1, IDH2, IDS, IER2, IER5, IFI27L2, IFITM1, IFITM2, IFITM3, IFRD1, IFT57, IGDCC3, IGF2, IGFBP2, IGFBP3, IGFBP5, IGFBP7, ILF2, IMP3, INSR, IQGAP1, IRF2BPL, IRF6, IRX2, IRX3, ISCU, ISG15, ISOC2, ISYNA1, ITGAV, ITGB1, ITGB6, ITM2B, ITM2C, ITPRID2, JADE1, JARID2, JPT1, JUN, JUNB, JUP, KCNG1, KCNK12, KDELR1, KDELR2, KIF1A, KIF20A, KIF20B, KIF22, KIF2C, KIF5B, KIFC1, KLF5, KLF6, KLK6, KMT2E, KNSTRN, KPNA2, KPNA6, KPNB1, KRT10, KRT18, KRT19, KRT7, KRT8, KRTCAP3, KTN1, L1TD1, LAGE3, LAMA4, LAMP1, LAMP2, LAMP5, LAPTM4A, LAPTM4B, LARP1, LARP6, LBR, LDHA, LDHB, LEPROT, LGALS1, LGALS3, LHX2, LHX5, LIMA1, LIN28A, LITAF, LIX1, LMNA, LMO1, LMO4, LMTK3, LPP, LRP10, LRP2, LRPAP1, LRRC75A, LSM12, LSM3, LSM5, LSR, LTA4H, LY6E, LYAR, LYPD1, LYPD3, LYPLA1, M6PR, MACIR, MACROH2A1, MACROH2A2, MAD2L1, MAD2L2, MAFB, MAFG, MAGED1, MAGED2, MAGOHB, MAL2, MANF, MAP1B, MAP1LC3B, MAPK13, MAPRE1, MARCKS, MARCKSL1, MARVELD3, MCL1, MCM3, MCM7, MCRIP2, MCUB, MDFI, MDH1, MDH2, MDK, MDM2, MDM4, MEIS2, MEST, METRN, MFGE8, MGST2, MGST3, MICOS13, MID1, MID1IP1, MIEN1, MIS18BP1, MKI67, MLEC, MMADHC, MMD, MMP24OS, MORF4L1, MORF4L2, MPHOSPH8, MPZL1, MPZL2, MRPL13, MRPL15, MRPL16, MRPL18, MRPL3, MRPL34, MRPL4, MRPL41, MRPL47, MRPS12, MRPS15, MRPS34, MRPS6, MRPS9, MRS2, MSI1, MT-ATP6, MT-CO1, MT-CO2, MT-CO3, MT-CYB, MT-ND1, MT-ND2, MT-ND3, MT-ND4, MT-ND5, MT1E, MT1F, MT1G, MT1H, MT1X, MT2A, MTA3, MTCH2, MTHFD2, MUC15, MUC16, MXD3, MXRA8, MYH14, MYH9, MYL12A, MYL12B, MYL6, MYL9, MYO6, MYOF, MZT1, MZT2B, NABP1, NAE1, NAGK, NANOG, NAP1L1, NARS1, NBL1, NDFIP2, NDN, NDUFAB1, NDUFAF7, NDUFB7, NDUFB9, NDUFS3, NDUFS5, NDUFV2, NECAB2, NECTIN2, NECTIN4, NEFL, NEK2, NENF, NEU1, NFE2L1, NFKB2, NFKBIA, NHERF1, NICOL1, NIFK, NINJ1, NIT2, NKAIN4, NLRP1, NME1, NME4, NMRK2, NNAT, NOL7, NOP10, NOP16, NOPCHAP1, NOTCH3, NPAS1, NPC2, NPEPPS, NPM1, NQO1, NQO2, NR2F1, NR2F2, NR6A1, NRBP1, NUCB1, NUCKS1, NUCLEOLIN, NUDC, NUDCD2, NUDT21, NUDT4, NUF2, NUP155, NUSAP1, OAZ1, OBSL1, ODC1, OFD1, OLFM2, OLFML3, OPTN, ORAI1, OS9, OST4, P4HB, PA2G4, PACSIN3, PAFAH1B1, PAFAH1B2, PAICS, PAM, PAWR, PAX6, PBX1, PCBP1, PCBP2, PCBP4, PCK2, PCLAF, PCMT1, PCNA, PCNP, PCOLCE2, PCSK1N, PDCD2, PDGFA, PDGFC, PDHA1, PDHB, PDIA3, PDIA4, PDLIM1, PDLIM7, PDPN, PDXK, PERP, PFDN5, PFKP, PFN1, PFN2, PGAM1, PGK1, PHACTR2, PHB1, PHC1, PHGDH, PHKG1, PHLDA1, PHLDA2, PHLDA3, PIF1, PIM1, PIM2, PIM3, PIMREG, PIP4P2, PKDCC, PKM, PKP2, PLA2G12A, PLAAT3, PLAC9, PLAU, PLAUR, PLD3, PLEKHA1, PLEKHB2, PLEKHH3, PLIN2, PLK1, PLK2, PLOD1, PLP1, PLPP1, PLPP2, PLS3, PLXNB2, PMAIP1, PMEL, PMF1, PNP, PNRC1, PODXL, POLR2J3, POMC, POMP, PON2, POP7, POU5F1, PPA1, PPDPF, PPIA, PPIB, PPIC, PPL, PPM1B, PPP1CA, PPP1CB, PPP1R12A, PPP1R13L, PPP1R14A, PPP1R14B, PPP1R15A, PPP2CA, PPP2R1A, PPP3CA, PQBP1, PRAF2, PRC1, PRDX1, PRDX2, PRDX3, PRDX4, PRDX6, PRELID1, PRMT1, PROCR, PRPS1, PRR13, PRSS23, PRSS8, PRTG, PRXL2A, PSAP, PSAT1, PSIP1, PSMA1, PSMA2, PSMA3, PSMA4, PSMA5, PSMA7, PSMB1, PSMB2, PSMB3, PSMB5, PSMB6, PSMB7, PSMC1, PSMC2, PSMC3, PSMC4, PSMC5, PSMC6, PSMD11, PSMD13, PSMD14, PSMD2, PSMD4, PSMD6, PSMD7, PSMD8, PSME2, PSRC1, PTBP2, PTGES, PTGES3, PTH1R, PTMA, PTMS, PTN, PTP4A1, PTPN4, PTPRF, PTPRS, PTTG1, PTTG1IP, QPRT, RAB10, RAB11A, RAB11FIP1, RAB13, RAB1A, RAB25, RAB2A, RAB34, RAB3B, RAB5A, RAB6A, RAB7A, RAB9A, RABGAP1L, RAC1, RAC3, RACGAP1, RAD21, RAD23B, RAI14, RALA, RAN, RANBP1, RAP2C, RARRES2, RASGRP2, RASSF3, RAX, RBBP7, RBM39, RBM47, RBM8A, RBMX, RBP1, RBPMS, RBPMS2, RCC2, RCN2, RDX, REEP5, RENBP, RER1, REXO2, RGS10, RGS16, RHBDD2, RHNO1, RHOA, RHOBTB3, RHOC, RHOV, RNASEH2A, RNASET2, RND3, RNF187, RNF26, RNF5, RPL22L1, RPL36AL, RPL5, RPL6, RPL8, RPN1, RPN2, RPS19, RPS27L, RPS29, RPSA, RRAGC, RRAS2, RRBP1, RREB1, RTN3, RTN4, RTRAF, S100A10, S100A11, S100A13, S100A14, S100A16, S100A4, S100A6, S100A9, SAE1, SAP18, SAR1A, SAT1, SAT2, SC5D, SCARA3, SCD, SCGB3A2, SCUBE3, SDC1, SDC4, SDCBP, SDHC, SEC61A1, SEC61G, SELENOP, SELENOS, SEMA3A, SEMA3E, SEMA5A, SEMA6A, SEPHS1, SERBP1, SERF2, SERINC2, SERINC5, SERPINB6, SERPINB9, SERPINF1, SERTAD1, SERTAD3, SESN2, SESN3, SET, SETD5, SF3A3, SFN, SFRP1, SFRP2, SGCG, SGO1, SGO2, SH3BGRL3, SH3GLB2, SH3YL1, SHISA2, SHMT2, SIAH1, SIGIRR, SIX3, SIX6, SKA2, SKIDA1, SKIL, SKP1, SLC16A1, SLC1A5, SLC25A3, SLC25A37, SLC25A39, SLC25A4, SLC25A5, SLC25A6, SLC2A3, SLC35F2, SLC38A10, SLC39A1, SLC3A2, SLC44A2, SLC67A1, SLC7A5, SLIRP, SMAGP, SMARCA1, SMC4, SMIM10L2A, SMOC1, SMS, SNCA, SNRNP40, SNRPA1, SNRPB, SNRPC, SNRPD1, SNRPD2, SNRPD3, SNRPF, SNRPG, SNRPN, SNW1, SNX3, SOCS1, SOCS2, SORT1, SOX11, SOX15, SOX2, SOX3, SOX4, SPARC, SPATS2L, SPC25, SPHK1, SPINK5, SPINT1, SPINT2, SPOCK1, SPP1, SPRING1, SPRR3, SPRY1, SPSB2, SPTAN1, SPTSSA, SQSTM1, SRM, SRSF3, SRSF6, SRSF7, SSB, SSBP1, SSR2, SSR4, ST14, ST6GALNAC2, STAP2, STARD10, STC1, STC2, STIP1, STMN1, STMP1, STOM, STOML2, STRAP, STT3B, STX3, SUB1, SULF2, SUMO1, SURF2, SVIL, SVIP, SYF2, TAC1, TACC1, TACC3, TACSTD2, TAF1D, TAGLN, TAGLN2, TALDO1, TAPBP, TARS1, TAX1BP1, TBC1D1, TCEA1, TCEAL4, TCEAL8, TCEAL9, TCIM, TCP1, TENT5A, TENT5B, TERF1, TES, TET1, TFAP2A, TFAP2B, TFAP2C, TFG, TFPI, TFPI2, TGIF1, TIMM13, TIMM44, TIMP2, TINAGL1, TINCR, TJP2, TJP3, TKT, TLE4, TLK1, TMBIM1, TMBIM4, TMBIM6, TMCO1, TMED10, TMED3, TMED4, TMED5, TMED9, TMEM106C, TMEM132A, TMEM147, TMEM160, TMEM205, TMEM38B, TMEM40, TMEM54, TMEM59, TMEM64, TMPRSS4, TMSB10, TMSB15A, TMSB4X, TNFRSF10B, TNFRSF12A, TNFRSF21, TNNT1, TNRC6B, TOMM40, TOMM7, TOP2A, TOR1AIP2, TP53, TP53I11, TP53RK, TPBG, TPD52, TPD52L1, TPI1, TPM1, TPM3, TPM4, TPT1, TPX2, TRAF4, TRAPPC1, TRDN, TRH, TRIAP1, TRIB3, TRIM16, TRIM24, TRIM28, TRIM38, TRIM56, TRIM71, TRIML2, TRIP10, TRIP6, TROAP, TSC22D1, TSC22D3, TSEN34, TSPAN13, TSPAN3, TSPAN6, TSPYL1, TSTD1, TTC3, TTYH1, TUBA1A, TUBA1B, TUBA1C, TUBB, TUBB2A, TUBB4B, TUSC3, TXN, TXNDC12, TXNL1, TYMS, UBB, UBC, UBE2B, UBE2C, UBE2E3, UBE2G1, UBE2L3, UBE2N, UBE2S, UBE2T, UBXN1, UBXN4, UCHL1, UCKL1, UCP2, UFM1, UGP2, UNG, UPP1, UQCRC2, UQCRFS1, UQCRH, USP22, USP28, USP44, USP9X, UTF1, VAMP2, VAMP8, VAPA, VASP, VAT1, VAX2, VBP1, VCL, VCP, VDAC1, VDAC2, VDAC3, VGF, VGLL1, VIM, VMP1, VPS29, VPS35, VRTN, VSIG10, VTCN1, VWA1, WARS1, WASF2, WASL, WBP2, WDR1, WDR43, WDR74, WEE1, WFDC2, WFIKKN1, WIPI1, WNT6, WSB1, WTAP, WWC3, XBP1, XRCC5, XRCC6, YARS1, YBX1, YBX3, YPEL5, YWHAE, YWHAH, YWHAQ, YWHAZ, ZBTB16, ZCCHC17, ZFAND5, ZFAND6, ZFHX3, ZFP36L1, ZFP36L2, ZFP42, ZIC2, ZIC3, ZKSCAN1, ZMAT3, ZNF121, ZNF296, ZNF428, ZNF462, ZNF503, ZNF581, ZNF649, ZNF770, ZNF83, ZSCAN10
Column: mmc3.xlsx-Combined_DEGs-gene
Caption: side. The complete lists of differential genes for each cell type are listed in **Table S3**  Table S3. Statistics for Differentially Expressed Genes among Clusters in the Combined EBs, Related to Figure 1

Paper: PMC6449785 (part 2 of 2)
